Paper: PMC10842760 (part 2 of 8)
Gene lists read by software from the paper's tables and supplementary files (Rummagene). Names were converted to human gene symbols, whatever the organism studied; row order is not kept.

Column: NIHMS1954806-supplement-2.xlsx-Basal_diff_SEs-closest_gene
Genes (518): ABHD5 ABTB3 ACBD6 ACOT6 ACSF2 ACVR1 ADAMTS14 ADAMTS15 ADAMTS2 ADAMTS6 ADCY9 ADGRF3 ADRA2C AJM1 AKIP1 AKR1E2 ALDH1A3 ALS2CL ALX4 AMBRA1 ANAPC11 ANGPT1 ANK1 ANKRD28 ANTXRL ANXA5 ANXA8L1 AR ARHGAP21 ARHGDIA ARHGEF10L ARHGEF16 ARHGEF37 ARID5B ARL14 ARL4C ARRDC4 ASB1 ATF1 ATG5 ATL2 ATOX1 ATP6V0E2 ATP8B1 AUH AVEN AXIN2 AZIN2 BCL11A BCL2L14 BCOR BGN BICD2 BIN1 BIRC3 BMERB1 BMPER BNC1 C11orf91 C12orf75 C17orf58 C1orf116 C4B_2 C5orf46 C6orf141 C8orf48 C9orf85 CA12 CALU CAPN1 CAPN9 CCBE1 CCDC125 CCDC190 CCL2 CD34 CDH1 CDH11 CDH3 CDK15 CDKAL1 CDKN2C CDS1 CENPU CEP63 CERS2 CFAP184 CHML CHRNA1 CHSY1 CIROZ CITED4 CLDN1 CMKLR1 COA7 COL18A1 COL1A1 COL1A2 COL3A1 COL5A2 COL6A3 COMMD3 COPS8 CORO2B CPEB3 CREB3L1 CRISPLD2 CRYAA CTBP1 CUEDC1 CWC27 CYB561 CYP27C1 DAPK1 DCLK2 DDAH1 DDR2 DDX3X DENND2A DGKB DGKI DKK3 DLC1 DLK1 DNAH17 DNASE1 DOCK2 DOP1B DPP9 DPYSL2 DSC3 DSG1 DSG3 DSP DTX4 DYNC1H1 EBF1 ECT2L EDDM3A EDIL3 EFR3A EIF2B2 ELAC2 ELF1 ELF5 EMP3 EN1 ENPP2 EOLA2 EPAS1 EPB41L2 EPG5 ERP27 ESR1 ETV1 ETV6 F11R FA2H FAIM2 FAM156B FAM167A FAM25C FAM25G FAM9C FBXW12 FEZF2 FGF1 FGF18 FGF5 FGFR1 FGFRL1 FHIT FLNA FLYWCH1 FOXC1 FOXD1 FRMD4A FSCN1 FTO FXYD5 FYB1 FYCO1 FZD2 FZD4 GABRP GAL3ST2 GALNT3 GAREM1 GBE1 GBX2 GCOM1 GDA GDF15 GDNF GFOD1 GHSR GJA5 GJB3 GJC3 GLI2 GLIS1 GPC1 GPC6 GPR87 GPRC5C GRHL2 GRIN2A GUCY1A1 GYPC H3-3A H4C14 HAO1 HEATR6 HEG1 HGFAC HILPDA HINT1 HIPK2 HMGCS2 HOXB1 HR HSD17B2 HTR1B ICE1 IDO1 IGFBP1 IGFBP3 IL1R1 IL20RA IL20RB IL34 IL4R INHBA INSIG2 IPMK IRS1 IRX4 ITGA11 ITGB2 ITGB8 ITPR2 IYD IZUMO2 JADE1 JADE2 JCAD KAT14 KAT6B KCNE4 KCNK5 KCNMA1 KDM2B KDM4B KDM7A KIAA1755 KITLG KLF6 KLK10 KLK6 KPNA7 KRT16 KRT23 LAGE3 LCN2 LDB1 LDLRAD4 LIFR LIPH LONP1 LRRC49 LRTM1 LY6D MAB21L4 MAL2 MAP3K13 MBOAT1 MCC MCHR1 MEAK7 MICALL1 MINK1 MIS18BP1 MKNK2 MMP20 MMP28 MMP7 MPZL1 MPZL2 MROH9 MRPL58 MRPS27 MSX1 MTAP MTMR2 MTNR1A MYADM MYEOV MYH14 MYO10 NACC2 NAV1 NCOA2 NDFIP2 NECTIN1 NOTUM NPAS3 NPNT NR2F2 NREP NRIP1 NSMCE3 NTRK2 NUAK1 NWD1 OBP2B OR1I1 OR2V2 OXR1 PALM PALMD PAM PBX1 PCBP3 PCGF2 PDC PDCD1 PDGFC PDGFRA PDGFRB PDHX PDZK1IP1 PERP PEX14 PGBD5 PI16 PICK1 PIP5K1C PKP1 PLA2G2C PLAC9 PLEKHG3 PLEKHG4B PLEKHG7 PLSCR2 PLXDC2 PMP22 PNMA2 POLI POLRMT POU1F1 PPARD PPM1H PPP1R3E PPP4R1 PRKAG2 PROM2 PRR16 PRRX1 PRSS12 PRTG PTDSS2 PTPN2 PTPN3 PUS10 QRFP RAB11FIP2 RAB11FIP3 RAB38 RAI14 RARRES1 RASA3 RASSF5 RBPJ RETREG1 RFLNA RFTN1 RFX8 RGMB RGS1 RGS12 RGS3 RHCG RHOB RHOD RHOH RIN2 RNF115 RNF216 RNF4 RPL31 RPL39L RREB1 RTN4 RUBCN SACK1B SACK1C SACK1F SARDH SATB2 SCARA5 SCOC SCPEP1 SEPHS1 SERPINB5 SFN SFT2D2 SGTA SH2B3 SH2D3A SH3GL1 SHROOM2 SIRPB2 SIX2 SLC16A6 SLC19A1 SLC1A4 SLC38A4 SLC4A7 SLC4A8 SLC6A6 SLC8A3 SMG6 SMYD3 SNTB1 SOCS3 SOX10 SPDEF SPRED2 SPRY1 SPTSSA SRPX SSBP2 SSBP4 SSPN SSX5 ST8SIA1 STC2 STEAP4 STK3 SUPT3H TAB3 TBC1D9B TBL1X TBL1XR1 TFCP2L1 TFPI TGFA TGFB3 TGFBR2 TGIF1 TH THRA TIMP2 TINAGL1 TLE6 TLR5 TLX1 TMEM114 TMEM131L TMEM242 TMEM256 TMEM45B TMOD3 TNC TNPO1 TOP2B TP53INP2 TRAK1 TRAM2 TRDMT1 TRERF1 TRIM29 TRIM32 TRIM56 TRPC4 TSPAN2 TSPAN8 TWIST1 TWIST2 TYMP UACA UBAC2 UBE2D2 UBL4B UGDH UGT2B7 UPK1B USP17L10 USP3 USP9X UST VCAN VGLL4 VSNL1 WDR1 WFS1 WNK2 WNT10A WNT11 WNT5A WWC3 XBP1 YWHAZ ZCCHC24 ZEB1 ZFX ZIC5 ZNF133 ZNF316 ZNF366 ZNF423 ZNF628 ZNF689 ZNF703 ZNF804A ZPLD1 ZSWIM4 ZZZ3

Column: NIHMS1954806-supplement-2.xlsx-Luminal_diff_SEs-closest_gene
Genes (1297): ABCC1 ABCC11 ABCC2 ABHD10 ABHD11 ABHD4 ABHD5 ABI3BP ABLIM2 ABTB1 ACAA2 ACOT6 ACP6 ACSS1 ACTBL2 ACTL7B ACTN1 ACVR1 ADAM12 ADAM17 ADAMTS18 ADAMTS6 ADAMTS9 ADAMTSL1 ADCY5 ADGRE5 ADGRF1 ADGRL2 ADH5 ADM ADORA2B ADRA1B ADRA2C ADRB2 ADTRP AGFG2 AGR2 AHNAK2 AJM1 AK3 AKAP10 AKAP8 AKIP1 AKR1B1 AKR1C1 AKR1E2 AKT1 ALDH3A1 ALDH3B1 ALDH3B2 ALDH7A1 ALKBH5 ALLC ALX4 AMBRA1 AMELX AMER3 AMZ1 ANGPT1 ANK1 ANKRD10 ANKRD28 ANKRD30A ANKRD30B ANKRD50 ANLN ANTXRL ANXA1 ANXA10 ANXA2 ANXA3 ANXA8L1 AOPEP AP1S3 AP4E1 AP5Z1 APBB2 APOL6 AR ARHGAP18 ARHGAP21 ARHGAP23 ARHGAP29 ARHGAP40 ARHGAP8 ARHGEF10L ARHGEF17 ARHGEF28 ARK2C ARL14 ARPC2 ARPC5 ARRDC4 ARSJ ART4 ASAP2 ASB1 ASCC2 ASCL2 ASCL5 ATF1 ATG7 ATL2 ATL3 ATOX1 ATP10D ATP1A1 ATP2B4 ATP5MG ATP6V1C2 AUH AURKB AVEN AVPI1 AXIN1 AXL AZIN2 B3GNT5 BAG3 BAK1 BANK1 BARX2 BASP1 BBS12 BCAR1 BCAS4 BCKDHB BCL10 BCL6 BCOR BEND6 BEST1 BET1 BIN3 BIRC3 BMAL1 BMAL2 BMP1 BMP4 BMPER BNC1 BNC2 BPIFB1 BRWD1 BTBD16 C10orf67 C11orf91 C14orf132 C17orf58 C17orf67 C1QTNF1 C1orf105 C2CD3 C4orf51 C5orf46 C6orf141 C6orf62 C8orf48 C9orf85 CA12 CAB39 CACHD1 CALB1 CALHM6 CALML5 CAMTA1 CAPN2 CAPN9 CAPRIN1 CAPZB CARD9 CASP8 CAST CASZ1 CAV2 CAVIN1 CAVIN2 CAVIN3 CCBE1 CCDC125 CCDC152 CCDC50 CCDC57 CCDC71L CCDC80 CCDC81 CCDC88C CCN2 CCN5 CD109 CD164 CD200 CD22 CD248 CD274 CD28 CD44 CD46 CD70 CDA CDC20 CDC42EP3 CDC42EP4 CDC50B CDC7 CDCA4 CDCP1 CDH11 CDH13 CDH22 CDH3 CDH5 CDK14 CDK15 CDK17 CDK6 CDKAL1 CDKN2B CDKN2C CDKN3 CEACAM3 CEACAM6 CEBPD CEBPG CELSR1 CEMIP2 CEP295NL CFLAR CGAS CHD6 CHIC2 CHMP1B CHRDL2 CHST3 CHSY1 CIDEA CILK1 CIROZ CISH CKAP2L CLDN1 CLDN14 CLDN6 CLIC5 CLIP4 CLK4 CLMP CLOCK CMTM3 CNPY1 COA7 COL12A1 COL13A1 COL16A1 COL17A1 COL1A1 COL1A2 COL3A1 COL5A1 COL5A2 COL6A2 COL8A1 COMMD3 COMP COMT COPG1 COPS5 COPS8 COQ2 CORO1C CP CPAMD8 CPEB3 CPLX2 CPM CPNE4 CPQ CRABP2 CRACR2A CREB3L1 CRIM1 CRYAA CSF1 CSGALNACT1 CST6 CSTB CTIF CTLA4 CTSL CTTN CTTNBP2NL CUBN CUL4B CUX1 CWC27 CXCL1 CXCL2 CXCL8 CYB5R3 CYP27C1 CYREN CYTH1 CYTH3 DAB2 DAGLB DAP DAPK1 DAW1 DCBLD2 DCLK3 DDAH1 DDX11 DDX47 DEGS2 DENND10 DENND2A DENND2B DENND3 DEPP1 DERA DGKD DGKI DHRS2 DIXDC1 DKK3 DLC1 DLG5 DLK1 DLX4 DMRT1 DMRTA1 DNAH5 DNAJB4 DNAJB6 DNAJC1 DNAJC15 DNAJC7 DNASE1 DNMBP DOCK2 DOP1B DPH6 DPP9 DPYSL2 DSC3 DSG3 DST DTX2 DUSP7 DYNLT4 DZIP1L ECT2 EDIL3 EDN2 EEA1 EEF1A1 EFCC1 EFHD2 EFNA3 EFR3A EFTUD2 EGLN1 EIF2B5 EIF4G3 EIPR1 ELAVL1 ELF4 ELF5 ELK3 EMILIN2 EML1 EMP1 EMP2 EN1 EN2 ENTREP2 EPAS1 EPB41L4A EPG5 EPHA2 EPHX1 EPS8L3 EPSTI1 ERBB3 ERCC6 ERRFI1 ERVFRD-1 ETFA ETV5 EVA1C EVC EVI2A EXOC3L4 EXOC8 EXOSC9 EXT1 F2RL1 F3 FAAP100 FAAP20 FAIM2 FAM110C FAM133B FAM151B FAM161A FAM174B FAM178B FAM222B FAM25C FAM25G FAM3C FAM50B FANCL FAT1 FBXL5 FBXW12 FCRLB FER FEZ2 FEZF2 FGD2 FGF19 FGF2 FGF3 FGFBP1 FGFR3 FHIP2A FHIT FHL3 FHOD3 FIBP FIGN FLRT1 FLRT2 FMNL1 FN1 FNBP1 FNDC3B FOLR3 FOSL2 FOXA1 FOXC2 FOXD1 FOXD4L5 FOXI1 FOXK1 FOXK2 FOXN2 FOXQ1 FRMD4A FRMD5 FSCN1 FST FSTL1 FTH1 FTO FYB1 FYCO1 FZD2 FZD7 GABRE GADD45A GADD45G GAL3ST2 GALNT10 GALNT2 GALNT5 GAN GAP43 GARRE1 GAS6 GATA2 GATD1 GBE1 GCLM GCNT2 GCOM1 GDA GDNF GEMIN7 GFOD1 GGCT GHSR GJB3 GJC1 GJD4 GLI2 GLIS1 GLIS3 GLS GMPR GNA12 GNA14 GNA15 GOLIM4 GPD2 GPR160 GPR17 GPR68 GPR84 GPR87 GPT2 GPX1 GRAMD2B GREB1 GREB1L GRM8 GSE1 GTPBP2 GULP1 GYPC H1-2 H2BC11 H2BC3 H2BC5 H3C6 H3C8 H4C11 H4C2 H4C8 HACL1 HAO1 HAPLN1 HAS3 HASPIN HEATR6 HERC3 HERC4 HGFAC HILPDA HINT1 HINT3 HIVEP3 HKDC1 HLA-DRB3 HMGA2 HMGN4 HMOX1 HOXA1 HOXB9 HRC HRH1 HROB HSD3B7 HSDL1 HTR1B ICE1 IDO2 IFFO2 IFIT2 IFIT3 IFITM2 IFNGR1 IGDCC3 IGF2BP2 IGF2BP3 IGFBP7 IGSF23 IGSF9B IL12A IL15RA IL17B IL17REL IL18 IL1RAP IL20RB IL34 IL6 IL7R IMP3 IMPA2 INHBB INO80C INPP4B INSIG1 INSIG2 IP6K3 IQGAP2 IQSEC1 IRAK1BP1 IRAK2 ISCA1 ISL1 ITGA1 ITGA11 ITGA2 ITGA5 ITGB1 ITGB1BP1 ITGB3 ITGB6 ITGB8 ITGBL1 ITPRIPL2 JADE2 JARID2 JCAD JPH2 JUN KCNC3 KCNIP3 KCNJ12 KCNMB1 KCNS1 KCTD1 KCTD4 KDM4C KDM7A KDR KIAA0040 KIAA0232 KIAA1549 KIAA1755 KIF13A KIF21B KIF26B KIF5B KIRREL1 KLF2 KLF4 KLF6 KLF9 KLHL21 KRR1 KRT14 KRT16 KRT18 LAMA3 LAMB1 LAMC1 LAMC2 LAPTM4A LAYN LBR LDLR LDLRAD4 LEPROT LETM2 LGALS1 LHFPL7 LIMK1 LIMS1 LMNTD2 LMX1B LONP2 LOXL1 LPIN2 LPXN LRFN4 LRP8 LRRC1 LRRC27 LRRC32 LRRC37A LRRC41 LRRC49 LRRFIP2 LRRN2 LRTM1 LRTM2 LSM3 LTBP2 LUZP1 LYST LYZL2 MAB21L4 MACF1 MACROH2A1 MAD1L1 MAGI3 MALL MALSU1 MAMLD1 MAP2K2 MAP3K14 MAP3K20 MAP4K4 MARK3 MARVELD1 MAT2B MATR3 MBNL1 MBOAT1 MBP MC1R MCC MCF2L MCF2L2 MCHR1 MDM4 ME3 MECOM MED15 MEF2A MEF2D MEIS2 MELTF MET METTL4 MEX3C MFSD12 MGARP MGMT MGST1 MICALL1 MID1 MMP2 MMP20 MMP28 MMP7 MMUT MOK MPEG1 MPHOSPH6 MPZL1 MRC2 MREG MROH9 MRPL19 MRPL33 MRPL52 MRPS10 MRPS22 MS4A7 MSANTD3 MSI2 MSN MSX2 MT2A MTA3 MTAP MTCL1 MTF1 MTHFD1L MTMR2 MTURN MUSK MVP MXD3 MYCN MYL12A MYL9 MYO10 MYO1E MYO5C MYOF MYOZ3 MYPN MYT1 N4BP3 NAA20 NAALADL2 NAB1 NABP1 NACC2 NANS NBN NCEH1 NCOA3 NDUFV2 NEDD4 NEDD9 NEGR1 NEK6 NEK9 NF2 NFATC4 NFE2L3 NFKBIZ NFX1 NGF NHERF1 NID2 NLRC5 NLRP10 NMNAT2 NMT2 NNMT NOA1 NOG NOP53 NPC1 NPEPPS NPTN NPW NPY4R NQO1 NR2F2 NR3C1 NRP1 NRXN1 NSMAF NSMCE3 NSMF NT5E NTPCR NUDCD2 NUP50 NXN NYAP1 OGDH ONECUT3 OPA3 OSBPL3 OTOR OTULINL P3H2 PADI1 PADI2 PAK4 PALLD PALM2AKAP2 PAM PANX1 PAPPA PAQR7 PARD3 PARD3B PARP4 PARVB PAX7 PAX8 PBX1 PCDH7 PCDHGC5 PCED1B PCGF2 PCSK6 PCTP PDCD1 PDCD1LG2 PDE1C PDE6A PDGFC PDGFRB PDLIM2 PDLIM5 PDZK1IP1 PEG10 PFDN1 PFKP PGAP6 PGBD5 PGCKA1 PGM1 PHACTR4 PHLDA1 PHLDB1 PHLDB2 PICALM PIGV PIK3CG PIM1 PIP PKIG PLAT PLB1 PLCXD3 PLD1 PLD6 PLEKHG4B PLEKHG5 PLEKHG7 PLEKHM2 PLOD2 PLPP1 PLPP2 PLS3 PLSCR1 PLSCR2 PLXDC2 PLXNA1 PLXNA2 PMAIP1 PMP22 PNRC1 PODXL POLA2 POLD4 POLDIP3 POMZP3 POU2F2 PPARD PPARG PPARGC1A PPFIBP2 PPIF PPIL2 PPM1F PPM1H PPP1R15A PPP1R3D PPP2R1B PPP3CC PPP4R1 PPP6R3 PPTC7 PRCD PRDM8 PRELP PREP PRKAG2 PRLR PRPF40A PRR16 PRR5L PRRC2C PRSS12 PRSS23 PRSS27 PRSS38 PRTFDC1 PRUNE2 PSMB7 PTCD2 PTGER4 PTP4A2 PTPN14 PTPN18 PTPN2 PTPRB PTPRCAP PTPRG PTPRH PTPRJ PTPRM PUDP PUM3 PVR PXDN PYDC2 QRFP QRSL1 RAB11FIP1 RAB31 RAB32 RABL6 RAD18 RAD23A RAET1E RAI14 RAMP1 RANBP2 RANBP3L RAP1GAP RAP2B RAPGEF2 RAPGEF5 RASA3 RASA4B RBFOX2 RBM14 RBMS2 RCC1 RCC2 RCSD1 RFX2 RFX8 RGMB RGS12 RGS3 RHEB RHOB RHOD RHOH RIIAD1 RIPK2 RIPOR2 RLF RNASEH1 RND3 RNF145 RNF182 RNF19B RNF216 RNF24 ROBO4 RORA ROS1 RPL22L1 RPL27A RPL7L1 RPLP1 RPS16 RPS6KA2 RREB1 RTN4 RUBCN S100A2 S100A6 S100A9 S100PBP S1PR5 SACK1B SACK1C SAXO4 SBK3 SCAND1 SCD5 SCGB1D2 SCGB3A1 SCIMP SCPEP1 SDC3 SEC14L2 SECTM1 SELENOT SEMA3A SERHL2 SERP2 SERPINA3 SERPINB1 SERPINB5 SERPINH1 SERPINI1 SESTD1 SFT2D2 SH2D4A SH3BGRL3 SH3KBP1 SH3RF1 SH3RF2 SHB SHISAL1 SHOC1 SHROOM2 SHROOM3 SIDT1 SIM1 SIRPB2 SIRPD SKA2 SKI SKIDA1 SLC13A2 SLC16A6 SLC16A7 SLC19A1 SLC1A3 SLC24A3 SLC25A37 SLC28A1 SLC29A3 SLC30A1 SLC37A1 SLC37A2 SLC38A1 SLC38A11 SLC38A4 SLC38A6 SLC39A14 SLC43A3 SLC4A3 SLC4A7 SLC4A8 SLC6A9 SLC9A1 SLCO3A1 SLFN5 SLIT2 SLITRK6 SLMAP SMAD6 SMAD7 SMARCA2 SMARCE1 SMG6 SMIM1 SMOC2 SMOX SMPD3 SMS SMURF1 SMURF2 SNCG SNTB2 SNX29 SNX5 SOCS3 SOCS5 SORBS2 SORL1 SOST SOWAHB SOX13 SOX15 SP100 SPAG7 SPANXN1 SPATS2L SPC24 SPDEF SPEG SPIDR SPIN4 SPIRE1 SPMIP3 SPNS2 SPOP SPP2 SPRED2 SQSTM1 SRCIN1 SRF SRM ST14 ST6GALNAC2 ST6GALNAC5 ST7L ST8SIA2 ST8SIA6 STAM STAMBP STAMBPL1 STAT4 STAT5A STK10 STK17A STK24 STK40 STMND1 STMP1 STPG4 STX2 SUCLG2 SULT4A1 SUN1 SUPT3H SUSD6 SYCP2 SYK SYNC SYNM TACR2 TAF1D TAGLN TARS1 TAX1BP1 TBC1D16 TBC1D2 TBC1D30 TBX1 TBX18 TBX6 TCAP TCEA1 TCIM TENM2 TENT5A TEX46 TFAP2B TFEB TFPI TGFB3 TGFBI TGFBR2 TGFBR3 TGM2 TH THY1 TIAM2 TIGD6 TIMP2 TIMP4 TJP2 TJP3 TK2 TLE4 TM2D2 TM4SF19 TMC1 TMCC3 TMEM132A TMEM144 TMEM14C TMEM156 TMEM158 TMEM170B TMEM217 TMEM242 TMEM245 TMEM256 TMEM268 TMEM45B TMEM63C TMEM86A TMEM8B TMEM92 TMOD3 TMSB10 TMTC3 TNC TNFRSF10D TNIP1 TNR TOB1 TOM1L2 TOR3A TP53I3 TP53INP2 TP53RK TPM1 TPM2 TRAF2 TRAF5 TRAM1 TRAPPC3 TRDMT1 TRIB2 TRIL TRIM14 TRIM16 TRIM25 TRIM3 TRIM47 TRIM56 TRIM62 TRIO TRPM8 TRPS1 TSNARE1 TSPAN15 TSPAN2 TTC39A TTC39C TTC8 TTLL11 TTPAL TUBB6 TUT7 TWIST1 TXNRD1 TYMP UACA UBASH3B UBB UBE2I UGCG UGP2 UGT1A6 UPK1B UPK3B UPP1 UQCRHL USH2A USP1 UTP23 UTRN VANGL1 VAPA VEGFC VGLL3 VIPR1 VPS37C VSTM2L WASHC5 WDR38 WDR74 WDR75 WFDC3 WFS1 WNT10A WNT11 WWTR1 XBP1 XDH YAP1 YJU2B YWHAZ ZBED2 ZBTB17 ZBTB38 ZC3H12C ZDHHC19 ZDHHC5 ZEB1 ZFYVE21 ZMIZ2 ZNF114 ZNF133 ZNF350 ZNF444 ZNF462 ZNF532 ZNF655 ZNF689 ZNF703 ZNF704 ZNF804A ZNF98 ZNHIT1 ZNRF3 ZP3 ZPLD1 ZSWIM4 ZXDA ZZZ3

Column: NIHMS1954806-supplement-2.xlsx-Mesenchymal_diff_SEs-closest_gene
Genes (1248): AARD ABCA4 ABCC1 ABCC11 ABCC2 ABHD10 ABHD11 ABHD5 ABTB1 ABTB3 ACP6 ACSF2 ACSS1 ACTBL2 ACTR6 ADAM12 ADAM28 ADAMTS12 ADAMTS14 ADAMTS15 ADAMTS2 ADAMTS6 ADAMTSL1 ADAP1 ADCY9 ADGRG1 ADGRL2 ADH7 ADM AGAP3 AGR2 AHNAK2 AJUBA AKIP1 AKNAD1 AKR1B1 AKR1E2 ALCAM ALDH1A3 ALKBH5 ALOX15B AMN1 AMZ1 ANAPC11 ANGPT1 ANK1 ANK3 ANKDD1A ANKFN1 ANKH ANKRD1 ANKRD28 ANKRD46 ANKRD50 ANKRD55 ANKS1B ANLN ANXA2 ANXA5 AP5B1 AP5Z1 APBB2 AQP3 ARAF ARB2A ARHGAP11B ARHGAP12 ARHGAP18 ARHGAP21 ARHGAP23 ARHGAP40 ARHGAP8 ARHGDIA ARHGEF16 ARHGEF17 ARHGEF28 ARHGEF37 ARHGEF40 ARID5B ARL14 ARL4A ARL4C ARPC5 ARRDC1 ARRDC3 ARRDC4 ARSJ ASAP1 ASB1 ASCL2 ASXL1 ATG5 ATG7 ATL3 ATOX1 ATP1A1 ATP6V1C2 ATP8B1 ATP9A AUH AURKB AVEN AXL AZIN2 B3GALT5 B3GNT3 BAG3 BARX2 BBS12 BCAR1 BCAT1 BCL10 BCL2L14 BCL6 BDKRB1 BEND3 BEND6 BEST1 BET1 BGN BIK BIN1 BIN3 BMAL1 BMP4 BMPER BNC2 BPIFB1 BRI3 C12orf75 C15orf61 C15orf62 C1orf105 C1orf116 C1orf174 C4B_2 C6orf62 C8orf48 C9orf85 CA12 CABLES1 CACNG4 CALD1 CALML5 CALU CAMK1G CAMK2D CAMK2N1 CAPN8 CAPN9 CAPS CAPSL CAPZB CARD9 CASP8 CASZ1 CAV2 CAVIN1 CAVIN2 CAVIN3 CBS CBX5 CCBE1 CCDC190 CCDC80 CCL2 CCN2 CCN4 CD164 CD180 CD248 CD34 CD70 CDC42BPB CDC42EP3 CDC50B CDCA4 CDCP1 CDH1 CDH11 CDH13 CDH18 CDH22 CDH3 CDH5 CDH6 CDK1 CDK15 CDK17 CDK5 CDKAL1 CDKN2C CDKN3 CDS1 CEACAM3 CEACAM6 CEBPD CEL CELSR1 CELSR2 CENPU CEP170 CEP295NL CEP63 CFL1 CGN CHCHD4 CHI3L1 CHIC2 CHSY1 CILK1 CIRBP CIROZ CITED4 CKAP4 CKS2 CLCN7 CLDN14 CLDN24 CLDN4 CLDN7 CLEC3B CLIC5 CLOCK CLSTN1 CMKLR1 CNBP CNIH3 CNN3 CNNM4 CNOT8 COL12A1 COL16A1 COL18A1 COL1A1 COL1A2 COL23A1 COL26A1 COL3A1 COL5A1 COL5A2 COL6A2 COL6A3 COLEC12 COLGALT1 COMT COPG1 COPS5 COPS8 COQ2 CORO1C CORO2B CPOX CRABP2 CRACR2A CREB3L1 CRIM1 CRISPLD2 CRYZL1 CSF1 CSNK1A1L CTDSP2 CTIF CTLA4 CTSB CTSL CTTNBP2NL CUBN CUL2 CUL4B CWC27 CX3CL1 CXCL2 CYB5R3 CYP27C1 CYRIA DAB2 DAGLB DCBLD2 DCLK2 DCLK3 DDAH1 DDR2 DDX3X DEGS2 DENND2A DENND2D DGKB DGKD DGKI DHRS2 DIP2B DKK3 DLC1 DLX1 DLX4 DNAI4 DNAJB4 DNASE1 DNMBP DOCK2 DOCK7 DOCK8 DPH6 DPP9 DPYSL2 DSC3 DSG1 DSG3 DSP DST DTX4 DTYMK DUSP1 DUSP26 DUSP5 DVL2 DYNC1H1 DYNLT4 EBF1 ECHDC3 ECT2L EDDM3A EDIL3 EEF1A1 EEF2K EFNA1 EFNA3 EFR3A EFTUD2 EID3 EIF2B2 EIF2B5 EIF4G3 ELAC2 ELF1 ELF3 ELFN1 ELK3 EML1 EML4 EMP2 EMP3 ENPP2 ENTPD2 ENTREP2 EPAS1 EPB41L1 EPB41L2 EPB41L4A EPB41L4B EPG5 EPN3 EPS15L1 EPS8L3 ERBB3 ERCC6 ERLN ERMP1 ERP27 ESR1 ESRP2 ETV1 ETV3 ETV5 ETV6 EVC EVI2A EXOSC9 EXT1 EYA2 F11R F2RL1 F8A2 FAAP100 FAAP20 FAM110A FAM110C FAM133B FAM156A FAM156B FAM174B FAM180A FAM186A FAM9C FASTK FAT1 FBN1 FBXL5 FER FEZ2 FEZF2 FGF18 FGF2 FGF3 FGF5 FGFR1 FGFRL1 FHIP2A FHIT FHL3 FIBP FIGN FLNA FLRT1 FLRT2 FLT1 FLYWCH1 FMNL1 FN1 FOSL2 FOXA1 FOXC1 FOXC2 FOXD1 FOXK1 FOXS1 FRMD4A FRMD5 FRMD6 FSTL1 FTL FTSJ1 FZD2 FZD4 GABRP GADD45A GADD45B GALNT10 GALNT15 GALNT17 GALNT3 GAN GAREM1 GATAD2A GBE1 GCNT3 GCOM1 GDNF GFOD1 GGT5 GJA1 GJA5 GJB3 GJC1 GJC3 GLI2 GLIS1 GLIS2 GLIS3 GM2A GMPR GNA12 GNA14 GNA15 GNAI2 GNB2 GNE GNLY GOLPH3 GPC6 GPR160 GPR78 GREB1L GRHL2 GRIN2A GSDMC GTSF1L GUCY2F GULP1 GYPC H1-2 H2BC11 H2BC21 H2BC5 H3-3A H3C12 H4C11 H4C14 H4C2 H4C8 HACL1 HAO1 HAPLN1 HAPSTR1 HCAR2 HDAC7 HEATR6 HEG1 HERC4 HES2 HES7 HEY2 HIF1A HIPK2 HLA-DRB3 HLCS HMGA2 HMGCS2 HMGN4 HMOX1 HNRNPA3 HNRNPH1 HNRNPH3 HOXB1 HPCAL1 HR HRH1 HS3ST3A1 HS6ST1 HSD11B2 HSD17B2 HSD3B7 HTR1B HUNK ICE1 IDH2 IDO1 IDO2 IFIT3 IFT25 IGF1 IGFBP1 IGFBP3 IGFBP7 IGSF9B IL12A IL17B IL17REL IL1R1 IL20RA IL6 IL6ST IL7R IMPA2 INAVA INHBA INHBB INHBE INSIG1 INSIG2 IPMK IQGAP2 IRAK2 IRS1 IRX4 ISL1 ITGA11 ITGA5 ITGB2 ITGB3 ITGB5 ITPR2 IYD IZUMO2 JADE1 JADE2 JARID2 JUN KAT14 KATNIP KCNE4 KCNK17 KCNK5 KCNMA1 KCNS1 KCTD4 KDM2B KDM6B KDR KIAA0040 KIAA1755 KIF5B KIRREL1 KITLG KLF10 KLF2 KLF5 KLF6 KLF7 KLHL15 KLHL29 KLK10 KLK6 KPNA7 KRR1 KRT13 KRT16 KRT23 KRTAP4-7 L3HYPDH LAD1 LAMB1 LAMB4 LAMC1 LAPTM4A LAYN LCN2 LDLR LDLRAD4 LEPROT LETM2 LGALS1 LHFPL2 LIFR LIMCH1 LIMK1 LIMK2 LIPE LIPH LMNB2 LMO4 LONP1 LONP2 LOXL1 LOXL3 LPIN2 LPIN3 LPXN LRP5 LRP8 LRRC27 LRRC41 LRRC49 LRRFIP1 LRRN2 LRTM1 LRTM2 LTBP2 LY6D LYRM1 LYST LYVE1 LYZL2 MAB21L4 MACF1 MAGIX MAL2 MALSU1 MALT1 MAMLD1 MAP2K2 MAP3K13 MAP3K14 MAP3K20 MAP4K4 MARK2 MARK3 MBP MC1R MCC MCF2L MDFI MDM4 ME3 MECOM MECR MEF2A METTL4 MFGE8 MFSD12 MFSD2A MID1IP1 MIDN MINK1 MIS18BP1 MKNK2 MKRN2 MMP15 MMP2 MMP24OS MMP7 MMUT MOK MPEG1 MPZL2 MRC2 MREG MROH6 MRPL19 MRPL52 MRPS10 MRPS22 MRPS27 MSANTD3 MSN MST1R MSX1 MT2A MTA3 MTAP MTCL1 MTMR12 MTMR2 MTMR4 MTUS1 MUSK MVP MYADM MYBL1 MYEOV MYH14 MYL9 MYO1G MYO5C MYOF MYOZ2 MYOZ3 MYPN N4BP3 NAALADL2 NAMPT NANS NAV1 NBPF15 NCKAP5 NCOA2 NCS1 NDFIP2 NDUFV2 NECTIN1 NECTIN4 NEDD4 NEGR1 NEK6 NENF NEURL3 NFAM1 NFATC1 NFATC4 NFIC NGF NHERF1 NID2 NKAIN1 NKD1 NLRC5 NLRP10 NMNAT2 NMT2 NNMT NOA1 NOCT NOG NOM1 NPAS3 NPNT NPTX2 NR2F2 NR3C1 NREP NRIP1 NRP1 NSMAF NSMCE2 NT5E NTMT1 NUAK1 NUDCD2 NUFIP1 NUMB NXNL2 OBP2B ODAD2 OPTC OR1I1 OR2V2 OSBPL11 OTOR OTULINL OXR1 OXTR P2RY2 P3H2 PABPN1 PADI2 PAK4 PALM PALM2AKAP2 PARD3 PARD3B PAX7 PBDC1 PBX1 PCDHGC5 PCED1B PCNX1 PDC PDGFA PDGFB PDGFC PDGFRA PDGFRB PDHX PDK3 PDLIM2 PERP PEX14 PFDN1 PFKP PFN1 PGBD5 PGCKA1 PGLS PHF3 PHLDA1 PHLDB1 PHYKPL PIGV PIK3C2G PIK3IP1 PIK3R1 PIM1 PIP PKD1L2 PKIG PKMYT1 PKP1 PLA2G2C PLA2G4E PLAC8 PLAT PLCE1 PLD6 PLEKHA2 PLEKHF2 PLEKHG3 PLEKHG4B PLEKHG7 PLG PLPP1 PLPP2 PLSCR2 PLXDC2 PLXNA1 PMP22 PNMA2 PNRC1 PODXL POLI POLR2E POMZP3 POU2F2 PPIF PPM1D PPM1H PPP1R14D PPP1R15A PPP1R3E PPP1R9A PPP2R1B PPP3CA PPP3CC PRCD PRDM8 PREP PRKAG2 PRKCA PRKCD PRLR PROM1 PROM2 PRPF40A PRR16 PRR5L PRR7 PRRC2C PRRX1 PRSS12 PRSS23 PRSS27 PRSS38 PRSS8 PRTG PSAP PSMB7 PTBP1 PTCD2 PTCH1 PTDSS2 PTGER4 PTMA PTPA PTPN2 PTPN3 PTPRC PTPRG PTPRH PTPRJ PTPRM PUS10 PWWP2B PYDC2 QRFP RAB11FIP1 RAB11FIP2 RAB11FIP3 RAB20 RAB24 RAB32 RAB40AL RABL6 RAD18 RAI14 RAMP1 RANBP2 RAP1GAP RAPGEF2 RAPGEF5 RARRES1 RASA3 RASSF1 RASSF5 RBM38 RBM47 RBPJ RCC2 RCSD1 REEP3 RELL1 RERG RETREG1 REXO1 RFTN1 RFX2 RFX8 RGMB RGS1 RGS3 RHCG RHPN2 RIN2 RLF RNASEH1 RNF126 RNF182 RNF216 RNF4 RPGR RPL22L1 RPL26L1 RPL27A RPL39L RPL7L1 RPLP0 RPS14 RPS6KA2 RPS9 RRAS RREB1 RTN4 RUMY1 RUMY2 RUSC2 RYBP S100A16 S100A9 S100P S100PBP S1PR3 SACK1B SACK1C SACK1F SAMD4A SARDH SAXO4 SBK3 SCD SCGB1A1 SCIMP SDC1 SEMA3A SENP7 SEPHS1 SERHL2 SERINC2 SERINC5 SERP2 SERPINB5 SERPINH1 SFTPB SGCE SGIP1 SGTA SH2B3 SH2D4A SH3BGRL3 SH3BP4 SHB SHISA4 SHISAL1 SHOC1 SIDT1 SIGLEC15 SIM1 SIRPB2 SIX2 SKA2 SKI SLC13A2 SLC1A7 SLC24A3 SLC25A37 SLC29A3 SLC2A9 SLC30A1 SLC37A1 SLC38A11 SLC38A2 SLC38A4 SLC38A6 SLC39A14 SLC4A7 SLC5A1 SLC6A6 SLC7A11 SLC8A3 SLC9A1 SLIT2 SMAD6 SMAD7 SMG6 SMIM14 SMIM3 SMPD3 SMS SMURF2 SNX9 SOCS3 SOCS5 SORBS2 SOST SOWAHB SOX10 SP100 SP6 SPAG7 SPANXN1 SPC24 SPDEF SPINK4 SPMIP3 SPNS2 SPNS3 SPOCK2 SPRED1 SPRED2 SPRY1 SPRY2 SPTBN2 SPTSSA SQSTM1 SRF SRPX SSBP3 SSBP4 SSH3 SSPN SSUH2 ST14 ST6GALNAC2 ST7L ST8SIA1 ST8SIA6 STAG2 STAM STAMBP STAMBPL1 STARD5 STC2 STEAP1B STEAP4 STK10 STK17A STK3 STK40 STMN2 STMP1 STON2 STPG4 SUCLG2 SULT1A2 SULT1A4 SUPT3H SUSD6 SYCP2 SYNC SYNJ2 SYPL1 SYT12 SYTL1 TAB3 TARS1 TAX1BP3 TBC1D30 TBC1D9B TBX3 TBX6 TCEA1 TEAD1 TENM2 TFAP2C TFCP2L1 TFE3 TFPI TGFA TGFB3 TGFBI TGFBR2 TGFBR3 TGIF1 THUMPD3 THY1 TIGD6 TIMP2 TIMP4 TINCR TIPE3 TJP3 TK2 TKT TLE4 TLL1 TLR5 TLX1 TM2D2 TMEM114 TMEM129 TMEM131L TMEM132A TMEM144 TMEM158 TMEM165 TMEM170B TMEM242 TMEM256 TMEM259 TMEM45B TMEM52B TMEM63A TMEM86A TMEM92 TMSB10 TMTC1 TMTC2 TNFRSF10D TNFRSF11B TNFRSF6B TNFSF18 TNPO1 TNR TNS3 TOM1L2 TOP2B TOR3A TOX2 TPM1 TPM2 TPM4 TRAK1 TRAM2 TRAPPC3 TRDMT1 TRERF1 TRIB1 TRIL TRIM14 TRIM29 TRIM32 TRIM55 TRIM56 TRIM8 TRIO TRMT1 TRPC4 TRPM8 TRPS1 TSHZ3 TSKU TSPAN2 TTC39A TTYH3 TUBB6 TWF2 TWIST1 TWIST2 TXNDC12 TXNRD1 UACA UBB UBE2D2 UBL4B UGCG UGT2B7 UNC93A UPK1B USP1 USP17L10 USP9X UST UTRN VAMP4 VANGL1 VAPA VAV2 VAV3 VCAN VEGFC VEZF1 VGLL4 VIT VSNL1 VWA2 WDR1 WDR13 WDR75 WDR82 WNT5A WTAP WWC3 XPO1 XXYLT1 YJU2B ZBTB17 ZBTB47 ZCCHC24 ZDHHC19 ZEB1 ZFX ZHX3 ZIC5 ZMIZ2 ZNF316 ZNF341 ZNF350 ZNF366 ZNF423 ZNF580 ZNF608 ZNF628 ZNF655 ZNF7 ZNF704 ZNF750 ZNF804A ZP3 ZSWIM6 ZZZ3

Column: NIHMS1954806-supplement-2.xlsx-SE_nearest_genes-BT549
Genes (309): ABCC2 ABI3BP ACBD5 ACTB ACTN4 ADAM28 ADAMTS6 ADAMTSL1 ADORA2B AHNAK AKR1C1 AKR1E2 ALCAM ALKBH5 ANKRD10 ANLN ANP32A ANP32B ANXA2 ANXA5 ARHGAP18 ARHGEF2 ARID5B ASXL1 ATF4 ATG7 ATL3 ATN1 ATXN2L AXL AZIN1 BBS12 BCAR1 BCL10 BCL6 BDKRB1 BICRA BMPER BNC2 C1GALT1 C6orf62 CAMK2D CAPN2 CAVIN1 CCDC190 CCNL1 CD180 CD70 CDCA4 CDCP1 CDH3 CDKN2B CDKN2C CEBPD CHD3 CHML CITED2 CLMP CNBP CNOT12 COL16A1 COL1A2 CRIM1 CSTB CTAGE1 CTSB CWC27 CXCL1 CXCL2 CXCL8 DAGLB DCBLD2 DCLK2 DDIT4 DDX3X DEK DENND2A DMRT1 DNMBP DOCK5 DST DSTN DUSP1 DUSP4 DUSP6 DYNC1H1 DYRK1A E2F3 EEF1A1 EFR3A EGFR EGLN1 EHF EID3 ELAC2 EMP1 EMP3 EN1 ENAH EPG5 ERBIN ERCC6 FAM133B FAT1 FBXO32 FDFT1 FGF2 FJX1 FLNB FLRT2 FOXD1 FOXO3 FXYD5 FYB1 FZD2 GADD45A GALNT15 GCNT2 GLIS3 GNA14 GOLPH3 GPC6 H1-2 H2BC5 HAS3 HDGF HNRNPF HNRNPH1 HNRNPU HTR1B IER5L IGF2BP2 IGF2BP3 IPO5 IRAK2 ITGB1 JADE1 JADE2 KCNS1 KCTD1 KDM4C KDM6B KIRREL1 KLF6 LAMC1 LARP1 LDLR LHFPL2 LIF LMNA LMO4 LPAR6 LURAP1L LYST MACF1 MARCKS MB21D2 MEF2D MET METTL4 MIDN MRPL33 MSN MT2A MTAP MTHFD1L MUSK MYBL1 MYH9 MYO1C MYOF MYOZ3 MYPN NAB2 NAMPT NCEH1 NF2 NFIC NFKBIA NIBAN2 NMNAT2 NMT2 NNMT NOP53 NPY4R NR3C1 NRP1 NT5E NTMT1 NXNL2 OXSR1 PABPC1 PDCD1LG2 PDE1C PDLIM5 PDXK PFKP PHACTR2 PHF19 PHLDA1 PIGV PIP5K1A PLEKHA2 PLK2 PLOD2 PNRC1 POMZP3 PPFIBP1 PPM1H PPP4C PRP4K PRR16 PRRC2C PSMB7 PTBP1 PTCD2 PTGER4 PTGES3 PTP4A2 PTPA PTPRC PTPRG PTPRH PTPRK PXDC1 QRFP RAB32 RAC1 RAD51B RAMP1 RASA3 RGS3 RHOC RIC1 RND3 RNF44 RPL22L1 RUNX1 RUSC2 S100A10 S100A11 SACK1C SAMD4A SDC4 SEMA4B SENP7 SHB SIM1 SIRPD SKIDA1 SLC25A37 SLC38A11 SLC39A14 SLC4A7 SMURF2 SOX4 SP3 SPC24 SPRY2 SQSTM1 SRF STAM STC2 STK11 STMN2 SVIL SYNC TBX18 TBX3 TENT5A TLE4 TMEM144 TMEM14C TNFRSF6B TNRC18 TOB2 TOR3A TPM2 TPM4 TRAF3IP2 TRIB1 TRIM55 TRIM8 TRIO TRIOBP TRPS1 TSC22D2 TWIST1 TXN2 U2AF2 UAP1 USP22 UTRN VEGFA VGLL3 WEE1 WTAP YAP1 YWHAZ ZBTB2 ZBTB7B ZFAND5 ZFHX3 ZFP36L1 ZNF366 ZNF367 ZNF532 ZSWIM4 ZZZ3

Column: NIHMS1954806-supplement-2.xlsx-SE_nearest_genes-CAL851
Genes (448): ABCC3 ABHD10 ABTB3 ACTB ACTN4 ADAM17 ADGRF1 ADGRG1 ADORA2B AHDC1 AHNAK AKR1B1 AKR1E2 ALDH1A3 ANKLE2 ANKRD10 ANKRD46 ANP32A ANP32B ANXA1 ANXA2 ANXA3 APBB2 APP ARHGAP12 ARHGAP18 ARHGAP21 ARHGAP29 ARHGEF28 ARL14 ARL6IP5 ARPC1B ASAP2 ASB7 ATF7IP ATN1 ATP10D ATXN2 ATXN2L AZIN1 B3GNT5 B4GALT5 BAIAP2 BASP1 BCL2L14 BCL6 BHLHE41 BIRC3 BMAL2 BMF BTC C10orf67 C1QTNF6 C1orf116 C5orf46 C6orf132 C6orf141 C6orf62 CALHM6 CAPN2 CAST CAVIN1 CCDC71L CCND1 CD180 CD274 CD44 CDC42EP3 CDC42EP4 CDCP1 CDH1 CDH3 CDK6 CDKN2B CEBPD CELSR1 CGN CHD3 CHML CHST14 CIDEA CLDN7 CLEC2D CLIP4 CLTC CMTM7 CNOT12 CORO1C CSGALNACT1 CSNK1A1 CSNK1E CSTB CTBP2 CTCF CTNND1 CUEDC1 CYP27C1 CYREN CYRIA DAB2IP DAP DAZL DCBLD2 DDIT4 DDX3X DDX47 DEK DEPP1 DERA DIP2B DMRTA1 DNAH5 DNAJB6 DNMT1 DOCK5 DSP DST DSTN DUSP16 DUSP4 DUSP6 DYRK1A E2F3 ECHDC3 ECT2 EDDM3A EDN1 EEF1A1 EFEMP1 EFNB2 EGFR EGLN1 EHF EID3 EIF4EBP1 ELF3 EMP1 ENAH ERMP1 ESRP2 ESYT2 ETS2 ETV6 EXT1 FAM174B FAM222B FAM3C FBXO32 FEM1B FHL2 FHOD3 FLNB FNDC3B FOXC1 FOXK2 FOXN2 FOXO3 FPR3 FURIN FXYD5 FYB1 GABRP GADD45B GALNT2 GCNT2 GFOD1 GLIS3 GNE GOLPH3 GPR137 GPR78 GPR87 GRAMD1B GRHL2 GSE1 GSK3B GTF2I GTF2IRD1 H1-2 H2BC5 H3-3A H4C5 HDGF HES1 HINT3 HK2 HNRNPF HS3ST1 HSPB1 IDH2 IER5 IER5L IGF2BP2 IGF2BP3 IL4R INAVA IRAK2 ITGA2 ITGB1 ITGB4 ITPRIPL2 JCAD JUP KCNIP3 KCTD1 KDM4C KDM6B KIRREL1 KLF6 KLHL21 KLHL38 KRT18 KRT8 KYNU LAMB1 LGALS3 LGALS3BP LIF LIPH LITAF LMNA LMO4 LRATD2 LRP5 LRRFIP2 LTBP2 LTBP3 LURAP1L LYST LYZL1 MACF1 MAL MAP3K1 MAP3K13 MARCKS MBNL2 MEAK7 MED15 MELTF MET METTL2B METTL4 MGST1 MICALL1 MIDN MMP20 MMP7 MPRIP MRPL19 MRPL33 MRPS10 MTAP MTMR2 MTSS2 MYBL1 MYH9 MYO10 MYO18A MYO1C MYO1E MYOF NAA20 NBPF9 NCEH1 NCOA3 NECTIN4 NEDD9 NFE2L3 NHSL3 NIBAN2 NNMT NPEPPS NPY4R NR2E3 NR4A2 NRIP1 NRP1 NUFIP2 OSR2 OTUD1 OXSR1 P2RY2 P2RY6 PAK4 PAPPA PAWR PAX8 PCDH1 PCSK6 PDCD1LG2 PDGFB PDK3 PDLIM5 PDXK PHLDA1 PICALM PIK3CG PIM1 PIP5K1A PITPNM2 PLAAT3 PLB1 PLCXD3 PLD1 PLEKHA7 PLEKHF1 PLEKHG7 PLIN2 PLK2 PLOD2 PLSCR2 PLXNB2 POMZP3 PPARD PRMT2IP PRP4K PRPH PRRC2B PRSS1 PRSS23 PRTFDC1 PTGER4 PTP4A1 PTP4A2 PTPA PTPN12 PTPN2 PTPRB PTPRC PTPRK PWWP2B PXDC1 PXDN PXN PYGB RAD23B RAD51B RAI14 RAP2B RARRES1 RETREG1 RHPN2 RIC1 RICTOR RIN2 RIPK4 RND3 RNF168 RNF19A RNF213 ROS1 RPEL1 RREB1 RRM2 RTKN2 RTN4 RUNX1 S100A10 S100A11 S100A2 SACK1B SAT1 SCGB3A2 SELENOT SEMA4B SERHL2 SH3BP4 SH3RF2 SHB SIM2 SIRPB2 SLC17A5 SLC25A25 SLC28A1 SLCO3A1 SMAD7 SMOC2 SMS SMURF2 SOX15 SOX4 SP3 SPINK4 SPP2 SPRY2 SRSF3 SSPN ST8SIA1 STAT5A STK11 SUPT3H SUSD1 TACR2 TACSTD2 TBL1XR1 TCP11 TEAD1 TFEB TGM2 THUMPD3 TINAGL1 TLE3 TMEM14C TMOD3 TNIP1 TNRC18 TOB2 TPM4 TRAF4 TRIB1 TRIM16 TRIM47 TRIM8 TRIO TRIOBP TSC22D2 TSEN2 TSPAN15 TXN2 UBASH3B UBE2H ULK1 UTP6 VAPA VASP VEGFA VGLL3 VPS37B VPS37C WBP4 WEE1 WFDC3 WNT10A WWTR1 YAP1 ZBTB2 ZBTB38 ZBTB5 ZBTB7A ZDHHC7 ZFP36L1 ZMIZ2 ZNF114 ZNF341 ZNF532 ZNF750 ZNF787 ZSWIM4

Column: NIHMS1954806-supplement-2.xlsx-SE_nearest_genes-DU4475
Genes (287): ABHD2 ABLIM2 ACSF3 ACTN4 ADAMTS18 ADGRB1 ADRA2C ALLC ALPI AMZ1 ANP32A ANTXRL APCDD1 APP AQP1 ARHGEF16 ARHGEF2 ASB18 ASCL2 ASCL5 ATF4 ATP1A1 ATP6V0A4 AXIN1 AXIN2 BAIAP2 BARHL1 BCOR BIN1 BLK BRD4 BRD7 BUB3 C1orf116 C1orf198 CACHD1 CAMK2D CAMTA1 CASZ1 CBX4 CD40 CD46 CDH22 CDK17 CEBPG CHRNA1 CHST15 CIROZ CLSTN1 CMIP CNPY1 COMP COX20 CPLX2 CPNE7 CTBP2 CTNNB1 CTSH CUEDC1 CXXC5 DAD1 DDIT4 DISC1 DKK4 DLK1 DLX4 DNASE1 DSP DYNC1H1 EEA1 EFNA2 EIF3G EIPR1 ELOVL6 EN2 ENTREP2 ESRRG ETV4 FAAP20 FAM163B FAM167A FAM178B FBXO15 FCGR2A FGF1 FGF19 FGF3 FGF9 FGFRL1 FGL2 FLYWCH1 FOXD1 FOXK1 FZD10 GAL3ST2 GALNT2 GBX2 GFPT2 GNA12 GNB1L GOLIM4 GPC1 GPR55 GRK2 GRM8 GSE1 GTF2IRD1 H3-3A HDGF HES1 HIPK2 HLCS HNRNPF HOXA6 HPCAL1 HSDL1 HSPB1 HSPG2 ICOSLG IDH2 IGSF9B IL17RD INHBB IQSEC1 IRS2 ITGB4 KANK4 KCNC3 KCNK9 KCNQ1 KDM6B KIAA0040 KIF21B KIF26B KLF6 LMF1 LMNA LMO4 LRP5 LRRN2 LTBP3 MACROH2A1 MAD1L1 MAGI1 MATCAP2 MEF2D MEGF6 MFSD2A MGST2 MICALL2 MIDN MKNK2 MROH5 MSI2 MSRB2 MTNR1A MTSS2 MTURN MXD3 MYBL1 MYT1 NACC2 NADK NBPF9 NDRG1 NES NFATC1 NFIC NKD1 NR4A2 NRARP NRP1 NSMCE3 NSMF NTMT1 NTNG2 OSBPL5 PANK4 PARP12 PCBP3 PCSK6 PDCD1 PDGFB PEX14 PGBD5 PHLDA1 PHLDA2 PLCH2 PLPP2 PLXNA2 PPP1R1B PPP1R9B PPP6R3 PRKD2 PTK2B PTK7 PTP4A3 PTPRE RALGDS RCSD1 RETREG1 RFX1 RGS12 RNF43 RORA RREB1 RUMY4 S100A11 SALL3 SARDH SATB2 SCGB3A1 SCOC SDC3 SEMA4C SERPINI1 SH2D4A SH3BP1 SH3BP4 SH3GL1 SH3TC1 SHH SIM2 SLC19A1 SLC24A3 SLC30A1 SLC31A2 SLC6A6 SLC7A1 SLCO3A1 SMARCA2 SMOC2 SMYD2 SMYD3 SNTB1 SNX29 SOX13 SOX4 SPACA9 SPOCK2 SPRY2 ST14 ST8SIA2 STK32C STX2 SULT4A1 SUN2 SUSD6 SYK TAX1BP1 TBC1D10C TBX1 TBX3 TCF23 TCF4 TCF7 TEAD1 TET2 TFAP2C TFRC TMEM163 TNR TNRC18 TNS3 TRAF4 TRAF5 TRIM29 TRIOBP TSNARE1 TSPAN9 TTYH3 TWIST2 UBL3 USH2A VAMP3 VAV2 VGF VGLL4 VWA2 WDR25 WFS1 WIPI1 XXYLT1 ZBTB7A ZBTB7B ZDHHC19 ZNRF3
